Gene lists read by software from the paper's tables and supplementary files (Rummagene). Names were converted to human gene symbols, whatever the organism studied; row order is not kept.

Genes (15): ESR1 RARA INSR DPP4 RARG THRB PGR ADRB2 MAPK14 AKR1C3 NR3C1 PTPN1 HSD11B1 METAP2 AR
Column: srep28089.nxml--GENE_name
Caption: and the TCMSP database with the PCOS candidate targets. The targets were shown in **Table 2**  The potential targets of berberineAKR1C3INSRPTPN1ESR1ARNR3C1MAPK14RARATHRBHSD11B1METAP2PGRDPP4RARGADRB2

Paper: PMC4910093
